Paper: PMC5204071
Source: Rummagene, which extracts columns of genes from supplementary tables. Genes are given as human symbols even where the study used another organism, and not in the table's order.

Column: CMC-23-3754.nxml--Unnamed_0
Caption: **1**  Main cytokines involved in bone remodelingIL-1IL-4IL-6IL-7IL-8IL-10IL-11IL-12IL-13IL-15IL-17IL-18CytokineIL-23IL-31IL-32IL-33TNF-αTGF-βINF-γSOFATM-CSFG-CSFHMGB1
Genes (13): IL11 IL4 IL1B IL13 IL15 IL18 THNSL2 IL6 IL17A HMGB1 IL31 IL10 IL7
